Paper: PMC12396419 (part 3 of 10)
Gene lists read by software from the paper's tables and supplementary files (Rummagene). Names were converted to human gene symbols, whatever the organism studied; row order is not kept.

Column: mmc3.xlsx-ATTR1-10-Gene_names
Genes (379): A2M, ABLIM1, ACAA2, ACADM, ACADS, ACADVL, ACAT1, ACO1, ACO2, ACTA1, ACTL7A, ACTN2, ADAMTS1, ADAMTS4, ADAMTSL3, ADH5, AEBP1, AGT, AHNAK, AHSG, AK1, AK2, AK3, ALB, ALDH2, ALDH4A1, ALDOA, ALDOB, ALDOC, AMBP, ANG, ANXA1, ANXA5, APCS, APOA1, APOA2, APOA4, APOC1, APOC3, APOE, APOH, ARHGDIA, ASPN, ATP5F1A, ATP5F1B, ATP5F1C, ATP5F1D, ATP5IF1, ATP5MF, ATP5MK, ATP5PD, ATP5PF, ATP5PO, AZGP1, B2M, BAG5, BGN, BLVRB, BTN2A1, C1QA, C1QB, C1QC, C3, C4A, C4BPA, C5, C6, C7, C8A, C8B, C8G, C9, CALD1, CASQ2, CAVIN1, CCDC73, CCDC80, CCL18, CCT5, CDH1, CERS1, CFB, CFD, CFH, CFHR5, CILP, CKB, CKM, CKMT2, CLU, COL10A1, COL12A1, COL14A1, COL15A1, COL18A1, COL1A1, COL1A2, COL21A1, COL3A1, COL4A1, COL4A2, COL5A2, COL5A3, COL6A1, COL6A2, COL6A3, COL8A1, COL8A2, COMP, COX4I1, COX5A, COX5B, COX6B1, COX6C, CP, CPB2, CRIP2, CRLF1, CRYAB, CS, CSRP3, CSTB, CTSD, CTSF, CWC27, CXCL12, CYB5R3, CYCS, DCD, DCN, DECR1, DES, DLD, DLST, DRC9, EBNA1BP2, ECH1, ECHS1, ECI1, EFEMP1, EFEMP2, ELN, EMILIN1, ENO1, ENO3, ESD, ETFA, ETFB, F9, FABP3, FBLN1, FBLN2, FBN1, FGA, FGB, FGG, FH, FHL1, FIS1, FLNC, FMOD, FN1, FRZB, FTH1, GAPDH, GBP1, GLUD1, GOT1, GOT2, GPC1, GPD1, GPD1L, GPI, GPX3, GSN, GSTP1, H4C1, HABP2, HADH, HADHA, HADHB, HBA1, HBB, HBD, HIBADH, HK1, HNRNPA2B1, HP, HPX, HRG, HSDL2, HSP90AA1, HSP90AB1, HSPA5, HSPA9, HSPB1, HSPB6, HSPD1, HSPG2, HTRA1, HTRA3, IDH2, IGFBP5, IL16, IL17D, ITIH1, ITIH2, ITIH3, ITIH4, KATNB1, KLKB1, KNG1, KRT1, KRT10, KRT2, KRT9, LAMA2, LAMA5, LAMB2, LAMC1, LBP, LDB3, LDHA, LDHB, LGALS1, LMNA, LOXL1, LTBP1, LTBP2, LUM, LYZ, MARCO, MB, MDH1, MDH2, METRNL, MFAP4, MFGE8, MGAT1, MGP, MGST3, MT-CO2, MTCL3, MXRA7, MYBPC3, MYH6, MYH7, MYL2, MYL3, MYL4, MYL5, MYO15A, MYO18B, MYOM1, MYOM3, MYOZ2, NCOR1, NDUFA2, NDUFA5, NDUFA8, NID1, NID2, NIPSNAP2, NNT, NTN1, OGDH, OGN, OLFML1, OLFML3, OPTN, OXCT1, PARK7, PARP14, PCMT1, PCOLCE, PCOLCE2, PDGFRL, PDHA1, PDHB, PDLIM5, PEBP1, PFKM, PFN1, PGK1, PGM1, PKM, PLEKHG4B, PLG, PMFBP1, PODN, POLR1B, POSTN, PPIA, PPM1D, PRDX1, PRDX2, PRDX6, PRELP, PRG4, PTGDS, PTPRS, PXK, PYGB, PYGM, QSOX1, RAN, RNASE4, S100A1, S100A11, S100A6, SAA4, SDHA, SDR9C7, SEC24C, SELENOP, SEMA3C, SERPINA1, SERPINA3, SERPINA5, SERPINC1, SERPINE2, SERPINF1, SERPING1, SFRP1, SKIC2, SLC25A11, SLC25A3, SLPI, SMOC1, SMOC2, SOD1, SOD2, SORBS2, SPON1, SPP2, SRPX, SRPX2, SYMPK, SYN3, TAGLN, TAGLN2, TBC1D32, TEDC1, TF, TGFBI, TGM2, THBS4, THOC5, TIAM1, TIMP3, TINAGL1, TMPRSS11A, TNNC1, TNNI3, TNNT2, TNXB, TPI1, TPM1, TPM2, TPM4, TPP1, TTN, TTR, TUFM, UGP2, UQCRB, UQCRC1, UQCRC2, VCAN, VCL, VDAC1, VIM, VTN, WNT2, YWHAE, YWHAZ, ZNF563, ZNRF4, ZW10

Column: mmc3.xlsx-ALl1-2-Gene_names
Genes (639): ABI3BP, ABLIM1, ACAA2, ACADM, ACADS, ACADVL, ACAT1, ACO2, ACSL1, ACTA1, ACTBL2, ACTN1, ACTN2, ACTN4, ACTR2, ADAMTS1, AEBP1, AHNAK, AIFM1, AK1, AK3, AK4, AKR1A1, AKR7A2, ALB, ALDH2, ALDH4A1, ALDH5A1, ALDH6A1, ALDOA, AMBP, ANG, ANGPTL2, ANXA1, ANXA11, ANXA3, ANXA4, ANXA5, ANXA6, ANXA7, APCS, APOA1, APOA4, APOC1, APOE, ARHGAP1, ARHGAP17, ARPC3, ARPC4, ASAH1, ASPN, ATP1A1, ATP2A2, ATP2B4, ATP5F1A, ATP5F1B, ATP5F1C, ATP5F1D, ATP5IF1, ATP5ME, ATP5MF, ATP5MG, ATP5PB, ATP5PD, ATP5PF, ATP5PO, AUTS2, B2M, BANF1, BCKDHA, BDH1, BGN, BLVRB, BSG, BZW2, C1QBP, C1QC, C3, C5, C8G, C9, CACNA1E, CALD1, CALML5, CANX, CAPZA2, CAPZB, CARS1, CASQ2, CAVIN1, CAVIN2, CAVIN4, CC2D1A, CCDC80, CCN1, CCT2, CCT3, CCT6B, CD34, CD36, CD9, CDH1, CDH13, CDH2, CFB, CFHR5, CFL1, CFL2, CHCHD3, CILP, CIRBP, CISD1, CKB, CKM, CKMT2, CLTB, CLTC, CLU, CNDP2, COL12A1, COL14A1, COL15A1, COL18A1, COL1A1, COL1A2, COL3A1, COL4A1, COL4A2, COL5A2, COL6A1, COL6A2, COL6A3, COL6A6, COL8A1, COMP, COQ8A, COQ9, COX17, COX20, COX4I1, COX5A, COX5B, COX6B1, COX6C, COX7A1, COXFA4, CPA3, CPB2, CPT1B, CPT2, CRIP1, CRIP2, CRLF1, CRYAB, CRYM, CRYZ, CS, CSRP3, CSTA, CTNNA1, CTNNA3, CTNNB1, CTSD, CTSG, CXCL12, CYB5A, CYB5R1, CYB5R3, CYC1, CYCS, DBT, DCD, DCN, DCXR, DDOST, DECR1, DES, DGLUCY, DLAT, DLD, DLST, DMD, DPYSL2, DPYSL3, DSG2, DSP, DYNC1LI1, ECH1, ECHS1, ECI1, ECI2, EEF1A2, EEF1D, EEF1G, EFEMP2, EHD4, EIF4G1, ELN, EMILIN1, EMILIN2, ENO1, ENO3, EP400, ERH, ERP29, ESD, ETFA, ETFB, ETFDH, EZR, F9, FABP3, FABP5, FARSA, FAU, FBLN1, FBLN2, FBLN5, FBN1, FGA, FGB, FGG, FH, FHL1, FHL2, FLNA, FLNC, FLT1, FN1, FN3K, FRZB, FTH1, FTL, GAPDH, GBE1, GDI1, GDI2, GLO1, GMEB1, GOT1, GOT2, GPC1, GPD1L, GPI, GPX3, GRAMD4, GRPEL1, GSN, GSTK1, GSTP1, GUCY2D, GYG1, GYS1, H1-0, H1-5, H3-7, H4C1, HADH, HADHA, HADHB, HBA1, HBB, HBD, HIBADH, HIBCH, HK1, HMGN1, HNRNPA2B1, HNRNPA3, HNRNPK, HNRNPL, HNRNPM, HNRNPR, HNRNPU, HP, HP1BP3, HPSE2, HRC, HRG, HRNR, HSD17B10, HSDL2, HSP90AA1, HSP90AB1, HSP90B1, HSPA2, HSPA5, HSPA6, HSPA8, HSPA9, HSPB1, HSPB6, HSPB7, HSPB8, HSPD1, HSPE1, HSPG2, HTRA1, HTRA3, IDH2, IDH3A, IDH3B, IKBIP, IL17D, ILK, IMMT, IQGAP1, IRAG2, ISOC1, ITGA7, ITIH1, ITIH2, ITIH4, IVD, JUP, KGD4, KIF20B, KPNB1, KRT1, KRT10, KRT14, KRT16, KRT17, KRT2, KRT5, KRT6A, KRT6B, KRT6C, KRT9, LAMA2, LAMA4, LAMA5, LAMB1, LAMB2, LAMC1, LAMTOR1, LASP1, LDB3, LDHA, LDHB, LETM1, LGALS1, LMNA, LMNB2, LMO7, LONP1, LOXHD1, LOXL1, LPL, LRP1, LRPPRC, LTBP1, LTBP2, LTF, LUM, LYZ, MAOA, MAOB, MAP4, MB, MBNL1, MCCC2, MDH1, MDH2, MDK, MEIOC, METTL16, MFAP5, MFGE8, MGP, MIF, MLIP, MMP23B, MPC1, MSN, MT-CO2, MVP, MXRA5, MXRA7, MYBPC3, MYH13, MYH3, MYH6, MYH7, MYH9, MYL2, MYL3, MYL4, MYL5, MYO1C, MYOC, MYOM1, MYOM2, MYOM3, MYOZ2, NACA, NDUFA10, NDUFA12, NDUFA13, NDUFA2, NDUFA5, NDUFA8, NDUFA9, NDUFAB1, NDUFB10, NDUFB4, NDUFB6, NDUFB8, NDUFB9, NDUFS1, NDUFS3, NDUFS4, NDUFS5, NDUFS6, NDUFS7, NDUFS8, NDUFV1, NDUFV2, NEBL, NES, NEXN, NHLRC2, NID1, NID2, NIPSNAP2, NLRC5, NNT, NPPA, NPPB, NRAP, NTN1, OAF, OGDH, OGN, OLFML3, OR6N2, OXCT1, P4HB, PACSIN3, PALMD, PARK7, PCMT1, PCOLCE, PCOLCE2, PDHA1, PDHB, PDHX, PDIA3, PDIA6, PDLIM1, PDLIM3, PDLIM5, PEBP1, PFKM, PFKP, PGK1, PGM1, PGM5, PGRMC2, PHB1, PHB2, PHPT1, PKM, PKP2, PLA2G2A, PLEC, PLG, PLIN4, PLXDC2, POSTN, PPIA, PPIB, PPM1K, PPP1R12B, PPP2R1A, PPP4R2, PRDX1, PRDX2, PRDX3, PRDX5, PRDX6, PRELP, PRG4, PRKAR1A, PRKCSH, PRPH, PSMA1, PSMC6, PSME1, PTGDS, PYGB, QSOX1, QTRT1, RAB2A, RAB3A, RAB7A, RNH1, RPL13, RPL18, RPL21, RPL24, RPL26, RPL27A, RPL29, RPL31, RPL35A, RPL4, RPL7A, RPL8, RPN1, RPS12, RPS14, RPS16, RPS18, RPS19, RPS21, RPS28, RPS3, RPS3A, RPS4X, RRAS, RRAS2, RSU1, RTCB, RTN4, RYR2, S100A1, S100A11, S100A13, S100A6, SDHA, SDHB, SERPINA3, SERPINA4, SERPINB6, SERPINC1, SERPINE2, SERPINF1, SERPINH1, SFN, SFPQ, SFRP1, SGCA, SGCD, SGCG, SH3BGRL3, SLC20A2, SLC25A11, SLC25A12, SLC25A13, SLC25A3, SLC25A6, SLC4A1, SLIT2, SLMAP, SMOC1, SMOC2, SNTA1, SOD2, SOD3, SORBS1, SORBS2, SPON1, SPP2, SPTAN1, SPTBN1, SPTBN4, SRL, SRPX, STIP1, SUCLA2, SUCLG2, SUGT1, SULF1, SYNM, SYNPO, SYNPO2, SYNPO2L, TAGLN, TAGLN2, TAX1BP3, TCAP, TCP1, TF, TGFBI, TGM2, THBS4, THSD4, TIMM8A, TIMP3, TINAGL1, TLN1, TMED10, TMEM109, TMOD1, TMSB4X, TNC, TNNC1, TNNI1, TNNI3, TNNT2, TNS1, TNXB, TPI1, TPM1, TPM2, TPM3, TPM4, TTN, TTR, TUBA4A, TUBB, TUFM, TXN, TXNDC5, UBA1, UBN2, UGP2, UNC45B, UQCRB, UQCRC1, UQCRC2, UQCRQ, VAMP3, VCAN, VCL, VCP, VDAC1, VDAC2, VIM, VTN, VWF, WDR1, XIRP1, YBX1, YBX3, YWHAE, YWHAG, YWHAQ

Column: mmc3.xlsx-ALl1-3-Gene_names
Genes (632): ABI3BP, ABLIM1, ACAA2, ACADM, ACADS, ACADSB, ACADVL, ACAT1, ACO1, ACO2, ACOT9, ACP1, ACSL1, ACTA1, ACTN1, ACTN2, ACTN4, ADAMTSL3, ADRM1, AEBP1, AFG3L2, AGL, AHNAK, AIFM1, AK1, AK3, AK4, ALAD, ALB, ALDH2, ALDH4A1, ALDH6A1, ALDH7A1, ALDH9A1, ALDOA, ALDOC, AMBP, ANKRD1, ANXA1, ANXA11, ANXA5, ANXA6, ANXA7, APCS, APOA1, APOA4, APOE, APOOL, ARHGAP1, ARHGDIA, ARL6IP5, ARPC3, ARPC4, ASAH1, ASPN, ATP1A2, ATP1B1, ATP2A2, ATP5F1A, ATP5F1B, ATP5F1C, ATP5F1D, ATP5ME, ATP5MF, ATP5MG, ATP5MK, ATP5PB, ATP5PD, ATP5PF, ATP5PO, B2M, BAG3, BCAM, BCAT2, BCKDHA, BCKDK, BCL2L13, BDH1, BGN, C1QBP, C3, C8G, C9, CALD1, CALML5, CALU, CANX, CAP2, CAPN2, CAPZB, CASQ2, CAVIN1, CAVIN2, CAVIN4, CCDC7, CCDC80, CCN1, CCT3, CCT7, CD59, CDH1, CDH13, CDH2, CFL1, CFL2, CHCHD3, CILP, CISD1, CKB, CKM, CKMT2, CLIC1, CLIC4, CLTB, CLTC, CLU, COL12A1, COL14A1, COL15A1, COL18A1, COL1A1, COL1A2, COL3A1, COL4A1, COL4A2, COL5A1, COL5A2, COL6A1, COL6A2, COL6A3, COQ8A, COQ9, COX4I1, COX5A, COX5B, COX6B1, COX6C, COX7A1, COXFA4, CPA3, CPT1B, CPT2, CRAT, CRIP2, CRLF1, CRYAB, CRYM, CRYZ, CS, CSRP1, CSRP3, CSTB, CTNNA1, CTNNA3, CTNNB1, CTSD, CTSG, CYB5R1, CYB5R3, CYC1, CYCS, DAG1, DBI, DBNL, DCN, DCXR, DECR1, DES, DGLUCY, DLAT, DLD, DLST, DMD, DPYSL2, DSP, DUSP3, DYNC1H1, DYSF, ECH1, ECHS1, ECI1, ECI2, EEF1A2, EEF1D, EEF1G, EEF2, EFEMP2, EHD1, EHD2, EHD3, EHD4, EIF4H, EMD, EMILIN1, ENO1, ETFA, ETFB, ETFDH, EZR, F2, F9, FABP3, FABP4, FABP5, FAU, FBLN1, FBLN2, FBLN5, FBN1, FGA, FGB, FGG, FH, FHL1, FHL2, FKBP1A, FLNA, FLNC, FN1, FTH1, FXYD1, GANAB, GAPDH, GCN1, GDI2, GLO1, GNAI2, GNB1, GNG12, GOT1, GOT2, GPC1, GPI, GPX3, GRAMD4, GRHPR, GSN, GSR, GSTK1, GSTO1, GSTP1, GUCY2D, GYS1, H1-0, H4C1, HADH, HADHA, HADHB, HAPLN1, HBA1, HBB, HBD, HIBADH, HIGD1A, HINT1, HK1, HLA-B, HNRNPA2B1, HNRNPA3, HNRNPK, HNRNPM, HNRNPR, HNRNPU, HP1BP3, HRC, HRNR, HSD17B10, HSDL2, HSP90AA1, HSP90AB1, HSP90B1, HSPA2, HSPA5, HSPA8, HSPA9, HSPB1, HSPB2, HSPB3, HSPB6, HSPB7, HSPD1, HSPE1, HSPG2, HTRA1, IDH2, IDH3A, IDH3B, IGFBP5, IKBIP, ILK, IMMT, ISOC1, ITGAV, ITGB1, ITIH1, ITIH2, ITIH3, ITIH4, JUP, KANK2, KGD4, KNG1, KRT1, KRT10, KRT16, KRT2, KRT5, KRT9, KTN1, LAMA2, LAMA4, LAMA5, LAMB1, LAMB2, LAMC1, LAP3, LBP, LDB3, LDHA, LDHB, LGALS1, LGALS3, LGALS3BP, LMNA, LMO7, LONP1, LPL, LPP, LRPPRC, LTBP1, LTBP2, LTBP4, LUM, LYZ, MAOA, MAOB, MAP4, MAPK1, MARCKS, MAVS, MB, MCCC1, MCCC2, MDH1, MDH2, MFGE8, MGP, MIF, MLIP, MPC2, MSN, MT-CO2, MT-CO3, MXRA5, MXRA7, MYBPC3, MYH10, MYH13, MYH14, MYH3, MYH6, MYH7, MYH9, MYL2, MYL3, MYL5, MYL7, MYOM1, MYOM2, MYOM3, MYOZ2, NACA, NCAM1, NDRG2, NDUFA10, NDUFA11, NDUFA12, NDUFA13, NDUFA2, NDUFA6, NDUFA7, NDUFA8, NDUFA9, NDUFAB1, NDUFB10, NDUFB11, NDUFB3, NDUFB4, NDUFB5, NDUFB6, NDUFB8, NDUFB9, NDUFS1, NDUFS2, NDUFS3, NDUFS4, NDUFS5, NDUFS7, NDUFS8, NDUFV1, NDUFV2, NEBL, NES, NEXN, NID1, NID2, NIPSNAP2, NIPSNAP3B, NLRC5, NNT, NPPA, NPPB, NRAP, OBSCN, OGDH, OLFML3, OPA1, OR6N2, OXCT1, P4HB, PACSIN3, PAFAH1B2, PALMD, PARK7, PCBP1, PCCA, PCCB, PCOLCE2, PCYOX1, PDCD5, PDHA1, PDHB, PDHX, PDIA3, PDK4, PDLIM1, PDLIM3, PDLIM5, PEBP1, PFKM, PFKP, PFN1, PGK1, PGM1, PGM5, PGRMC2, PHB1, PHB2, PKM, PKP2, PLCXD3, PLEC, PLG, PLIN4, PLTP, PMP2, POSTN, PPIA, PPP1R12B, PPP2R1A, PRDX1, PRDX2, PRDX3, PRDX5, PRDX6, PRELP, PRKACA, PRKAR1A, PRKCSH, PSMA1, PSMA4, PSMA5, PSMB1, PSME1, PTGDS, PTGES2, PTPN13, PTX3, PXDN, PYGB, RAB10, RAB21, RAB7A, REEP5, RGL4, RNASE4, RNH1, RPL13, RPL14, RPL18, RPL23A, RPL24, RPL29, RPL31, RPL35, RPL36, RPL4, RPL8, RPLP2, RPS11, RPS13, RPS16, RPS18, RPS19, RPS20, RPS3A, RPS4X, RPS5, RPSA, RRBP1, RSU1, RTCB, S100A1, S100A4, S100A7, S100A8, S100A9, SDHA, SDHB, SEC22B, SEMA3C, SERPINA1, SERPINA3, SERPINB6, SERPINC1, SERPINE2, SERPINF1, SERPINH1, SFPQ, SGCA, SGCB, SGCD, SGCG, SLC25A11, SLC25A12, SLC25A13, SLC25A3, SLC25A4, SLC25A6, SLMAP, SMPX, SMYD1, SNTA1, SOD1, SOD2, SORBS1, SPAG7, SPTAN1, SPTBN1, SRL, SRPX, SRPX2, SRSF2, SSBP1, SSPN, STIP1, SUCLA2, SUCLG1, SUCLG2, SVIL, SYNM, SYNPO, SYNPO2, SYNPO2L, TAGLN, TAGLN2, TCAP, TGFBI, TGM2, THBS4, TIMM8A, TIMP3, TINAGL1, TJP1, TLN1, TMEM109, TMOD1, TNC, TNNC1, TNNI3, TNNT2, TNS1, TNXB, TOP1, TPD52L2, TPI1, TPM1, TPM2, TPM3, TPM4, TPT1, TST, TTN, TTR, TUBA4A, TUBA8, TUBB, TUBB3, TUBB4A, TUBB4B, TUBB6, TUFM, TXLNB, TXN, UBA1, UBN2, UGP2, UNC45B, UQCR10, UQCRB, UQCRC1, UQCRC2, UQCRQ, USP5, VAPB, VCAN, VCL, VCP, VDAC1, VDAC2, VIM, VTA1, VTN, VWA1, WDR1, XIRP1, YBX3, YWHAE, YWHAG, YWHAQ, YWHAZ, ZYX

Column: mmc3.xlsx-ALl1-4-Gene_names
Genes (699): AAMDC, ABCB11, ABLIM1, ACAA2, ACADM, ACADS, ACADSB, ACADVL, ACAT1, ACO2, ACOT9, ACSL1, ACTA1, ACTN1, ACTN2, ACTN4, ACTR2, ADAMTS1, ADAMTSL5, ADH5, ADPRHL1, AGL, AGRN, AHNAK, AIFM1, AK1, AK2, AK3, AK4, AKR1B1, ALB, ALDH2, ALDH4A1, ALDH5A1, ALDH6A1, ALDH9A1, ALDOA, ALDOC, AMBP, ANKRD1, ANXA1, ANXA11, ANXA5, ANXA6, APCS, APOA1, APOA4, APOC1, APOC3, APOE, APOH, APOO, APOOL, ARF4, ARFIP1, ARHGAP1, ARHGDIA, ARL6IP5, ARL8B, ARMCX2, ARPC3, ARPC4, ASAH1, ASPN, ATP1A1, ATP1B1, ATP2A2, ATP5F1A, ATP5F1B, ATP5F1C, ATP5F1D, ATP5IF1, ATP5ME, ATP5MF, ATP5MG, ATP5PB, ATP5PD, ATP5PF, ATP5PO, B2M, BAG3, BANF1, BCAT2, BCKDHA, BCKDK, BCS1L, BDH1, BGN, BLVRB, C1QBP, C3, C8G, C9, CA1, CALD1, CALML5, CALU, CANX, CAP2, CAPN1, CAPZA2, CAPZB, CASQ2, CAT, CAV1, CAV2, CAVIN1, CAVIN2, CAVIN3, CCDC7, CCN1, CCT3, CCT7, CCT8, CD36, CDH1, CDH13, CDH2, CFH, CFHR5, CFL1, CFL2, CHCHD3, CILP, CISD1, CKB, CKM, CKMT2, CLIC4, CLTB, CLTC, CLU, COA3, COA6, COL12A1, COL14A1, COL15A1, COL18A1, COL1A1, COL1A2, COL3A1, COL4A2, COL6A1, COL6A2, COL6A3, COL8A1, COQ8A, COQ9, COX17, COX4I1, COX5A, COX5B, COX6B1, COX6C, COX7A1, COX7A2, COXFA4, CPB2, CPT1B, CRAT, CRIP2, CRYAB, CRYM, CRYZ, CS, CSRP1, CSRP3, CSTB, CTNNA1, CTNNA3, CTNNB1, CTSD, CTTN, CYB5A, CYB5R1, CYB5R3, CYC1, CYCS, DAG1, DBI, DCAKD, DCXR, DDOST, DDT, DECR1, DES, DGLUCY, DLAT, DLD, DLST, DMD, DNAH11, DPT, DPYSL2, DSP, DSTN, DTNA, DUSP3, DYNC1H1, DYSF, ECH1, ECHS1, ECI1, ECI2, EEF1A2, EEF1D, EEF1G, EEF2, EFEMP1, EHD2, EHD4, ELN, EMD, EMILIN1, ENO1, ENO3, ERH, ETFA, ETFB, ETFDH, EZR, F2, F7, F9, FABP3, FABP5, FAM162A, FBLN1, FBLN2, FBLN5, FBN1, FERMT2, FGA, FGB, FGG, FH, FHL1, FHL2, FIS1, FLNA, FLNC, FN1, FN3K, FTH1, FXYD1, GANAB, GAPDH, GCN1, GDI2, GLO1, GNAS, GNG12, GOT1, GOT2, GPC1, GPD1L, GPI, GPX3, GRAMD4, GRHPR, GSN, GSTK1, GSTO1, GSTP1, GYG1, GYS1, H1-0, H4C1, HADH, HADHA, HADHB, HAGH, HAPLN1, HBA1, HBB, HBD, HDHD5, HHATL, HIBADH, HINT2, HK1, HMCN1, HMGB1, HNRNPA2B1, HNRNPA3, HNRNPK, HNRNPM, HNRNPR, HNRNPU, HP1BP3, HPSE2, HRC, HRG, HRNR, HSD17B10, HSDL2, HSP90AA1, HSP90AB1, HSP90B1, HSPA2, HSPA5, HSPA8, HSPA9, HSPB1, HSPB2, HSPB6, HSPB7, HSPD1, HSPE1, HSPG2, HTRA1, HTRA3, IARS2, IDH2, IDH3A, IDH3B, IDH3G, IGFALS, IL16, ILF2, ILK, IMMT, ITGA7, ITGB1, ITGB6, ITIH1, ITIH2, ITIH3, ITIH4, JUP, KGD4, KRT1, KRT10, KRT15, KRT2, KRT9, LAMA2, LAMA5, LAMB1, LAMB2, LAMC1, LAP3, LBP, LDB3, LDHA, LDHB, LDHD, LGALS1, LGALS3, LGALS3BP, LMNA, LMNB2, LMO7, LONP1, LOXL1, LPL, LPP, LRPPRC, LTBP1, LTBP2, LUM, LYZ, MACROD1, MACROH2A1, MAOA, MAOB, MAP4, MAPRE2, MAVS, MB, MCCC1, MCCC2, MDH1, MDH2, MDK, MEIOC, MFAP5, MFGE8, MFN2, MGP, MGST2, MGST3, MLIP, MMRN2, MPC2, MSN, MT-ATP6, MT-CO1, MT-CO2, MT-CO3, MT-CYB, MT-ND1, MT-ND2, MT-ND4, MT-ND5, MTCH2, MTX2, MXRA7, MYBPC3, MYH13, MYH3, MYH6, MYH7, MYH9, MYL2, MYL3, MYL4, MYL5, MYO1C, MYOM1, MYOM2, MYOM3, MYOZ2, NACA, NCAM1, NDUFA10, NDUFA11, NDUFA12, NDUFA13, NDUFA2, NDUFA5, NDUFA6, NDUFA7, NDUFA8, NDUFA9, NDUFAB1, NDUFB1, NDUFB10, NDUFB11, NDUFB2, NDUFB3, NDUFB4, NDUFB5, NDUFB6, NDUFB7, NDUFB8, NDUFB9, NDUFC2, NDUFS1, NDUFS2, NDUFS3, NDUFS4, NDUFS5, NDUFS6, NDUFS7, NDUFS8, NDUFV1, NDUFV2, NDUFV3, NEBL, NES, NFS1, NIBAN1, NID1, NID2, NIPSNAP2, NIPSNAP3A, NIPSNAP3B, NLRC5, NNT, NPPA, NPPB, NSFL1C, OCIAD1, OGDH, OGN, OLFML1, OLFML3, OPA1, OR6N2, OXCT1, P4HB, PAN2, PARK7, PCBP1, PCBP2, PCCA, PCCB, PCMT1, PCOLCE2, PDHA1, PDHB, PDHX, PDIA3, PDIA6, PDLIM1, PDLIM3, PDLIM5, PEBP1, PFKM, PFKP, PFN1, PGK1, PGM1, PGM5, PGRMC2, PHB1, PHB2, PHPT1, PKM, PKP1, PKP2, PLEC, PLEKHM2, PLG, PLIN4, PLN, PLS3, POSTN, PPIA, PPP1R12B, PPP1R12C, PPP2R1A, PRDX1, PRDX2, PRDX3, PRDX5, PRDX6, PRELP, PRXL2A, PSMA1, PSMA5, PSMD2, PSMD9, PSME2, PTGDS, PTGES2, PYGB, RAB7A, RACK1, RBM3, RHOA, RNH1, RPL11, RPL13, RPL15, RPL21, RPL23A, RPL24, RPL27, RPL28, RPL29, RPL31, RPL35, RPL4, RPL6, RPL7A, RPL8, RPLP2, RPN2, RPS10, RPS12, RPS14, RPS16, RPS17, RPS18, RPS19, RPS20, RPS3, RPS4X, RPS6, RPS8, RPSA, RRAS, RRAS2, RTCB, RTN4, S100A1, S100A13, S100A4, S100A6, SAMM50, SASS6, SBSN, SCN1A, SDHA, SDHB, SELENOP, SERPINA1, SERPINA3, SERPINC1, SERPINE2, SERPINH1, SGCA, SGCB, SGCD, SGCG, SIAE, SIRT5, SLC20A2, SLC25A11, SLC25A12, SLC25A13, SLC25A20, SLC25A3, SLC25A4, SLC4A1, SLC8A1, SLIRP, SLMAP, SMOC1, SMOC2, SMPX, SMYD1, SNTA1, SNX3, SOD1, SOD2, SOD3, SORBS1, SORBS2, SPON1, SPTAN1, SPTBN1, SRL, SRPX, SSBP1, SSPN, STOM, STOML2, SUCLA2, SUCLG1, SUCLG2, SYNE1, SYNM, SYNPO, SYNPO2, SYNPO2L, TAGLN, TAGLN2, TAX1BP3, TCAP, TEKT5, TF, TGFBI, TGM2, THBS1, THBS4, THSD4, TIMM8A, TIMP3, TINAGL1, TLN1, TMOD1, TMSB10, TMSB4X, TNC, TNNC1, TNNI3, TNNT2, TNS1, TNXB, TPI1, TPM1, TPM2, TPM3, TPM4, TPP1, TPT1, TRIM32, TRIM4, TST, TTN, TTR, TUBA4A, TUBB, TUFM, TXN, TXNDC5, TYMP, UBA1, UBN2, UGP2, UNC45B, UQCR10, UQCRB, UQCRC1, UQCRC2, UQCRH, UQCRQ, VAPA, VAPB, VASP, VCAN, VCL, VCP, VDAC1, VDAC2, VIM, VPS11, VTN, WARS1, WDR1, WNK2, XIRP1, YBX1, YWHAE, YWHAG, YWHAZ

Column: mmc3.xlsx-ALl1-5-Gene_names
Genes (672): AASDHPPT, ABCB11, ABLIM1, ACAA2, ACADM, ACADS, ACADSB, ACADVL, ACAT1, ACO1, ACO2, ACOT13, ACOT9, ACSL1, ACTA1, ACTN1, ACTN2, ACTN4, ACTR2, ADAMTS1, ADPRHL1, AFG3L2, AGRN, AHSG, AIFM1, AK1, AK2, AK3, AK4, ALB, ALDH2, ALDH4A1, ALDH5A1, ALDH6A1, ALDH7A1, ALDH9A1, ALDOA, ALDOC, AMBP, ANKRD1, ANKRD2, ANXA1, ANXA11, ANXA5, ANXA6, APCS, APOA1, APOA4, APOC1, APOE, APOH, APOL2, APOO, APOOL, ARHGAP1, ARHGAP29, ARL6IP5, ARPC2, ARPC4, ASAH1, ATAD3A, ATP1A2, ATP1A3, ATP1B1, ATP2A2, ATP5F1A, ATP5F1B, ATP5F1C, ATP5F1D, ATP5IF1, ATP5ME, ATP5MF, ATP5MG, ATP5MK, ATP5PB, ATP5PD, ATP5PF, ATP5PO, AUH, B2M, BAG3, BANF1, BCAT2, BCKDHA, BCKDK, BDH1, BGN, C1QBP, C1orf87, C3, C5, C9, CALD1, CALR, CALU, CAMK2D, CANX, CAPN1, CAPZB, CASQ2, CAV1, CAV2, CAVIN1, CAVIN2, CAVIN3, CCT3, CCT4, CCT7, CD36, CD59, CDH13, CDH2, CEP162, CFHR5, CFL1, CFL2, CHCHD3, CHCHD4, CIRBP, CISD1, CKB, CKM, CKMT2, CLIC4, CLTB, CLTC, CLU, COA6, COL12A1, COL14A1, COL15A1, COL18A1, COL1A1, COL1A2, COL3A1, COL4A1, COL4A2, COL6A1, COL6A2, COL6A3, COQ3, COQ5, COQ6, COQ8A, COQ9, COX17, COX4I1, COX5A, COX5B, COX6B1, COX6C, COX7A1, COX7A2, COX7B, COXFA4, CPT1B, CPT2, CRAT, CRIP2, CRYAB, CRYM, CRYZ, CS, CSRP1, CSRP3, CSTB, CTNNA1, CTNNA3, CTNNB1, CTSD, CUTA, CYB5B, CYB5R1, CYB5R3, CYC1, CYCS, DAG1, DBI, DBNL, DCHS2, DCN, DCXR, DECR1, DES, DLAT, DLD, DLST, DMD, DPYSL2, DSP, DSTN, DTNA, DUSP3, DYNC1H1, DYSF, ECH1, ECHS1, ECI1, ECI2, EEF1A2, EEF1D, EEF1G, EEF2, EHD2, EHD4, EIF4A3, EMILIN1, ENO1, ENO3, EP400, EPDR1, ERH, ERP44, ESD, ETFA, ETFB, ETFDH, F9, FABP3, FABP5, FAM162A, FAM186B, FBLN1, FBLN2, FBN1, FCRL6, FGA, FGB, FGG, FH, FHL1, FHL2, FIS1, FKBP1A, FLNA, FLNC, FN1, FTH1, FXYD1, GAK, GANAB, GAPDH, GBE1, GDI2, GLO1, GMEB1, GNB1, GOT1, GOT2, GPC1, GPD1L, GPI, GPX3, GRAMD4, GRHPR, GRPEL1, GSN, GSTK1, GSTO1, GSTP1, GYG1, GYS1, H1-0, H4C1, HADH, HADHA, HADHB, HAGH, HBA1, HBB, HBD, HDHD5, HHATL, HIBADH, HIBCH, HIGD1A, HINT1, HINT2, HK1, HLA-A, HNRNPA2B1, HNRNPA3, HNRNPK, HNRNPM, HNRNPR, HNRNPU, HP, HP1BP3, HPSE2, HRC, HRNR, HSD17B10, HSDL2, HSP90AA1, HSP90AB1, HSP90B1, HSPA5, HSPA8, HSPA9, HSPB1, HSPB2, HSPB6, HSPB7, HSPD1, HSPE1, HSPG2, HTRA1, IARS2, IDH2, IDH3A, IDH3B, IDH3G, ILF2, ILK, IMMT, ITGA7, ITIH1, ITIH2, ITIH4, JUP, KGD4, KPNB1, KRT1, KRT10, KRT2, KRT9, LAMA2, LAMA4, LAMA5, LAMB1, LAMB2, LAMC1, LAMTOR5, LAP3, LASP1, LBP, LDB3, LDHA, LDHB, LGALS1, LGALS3, LGALS3BP, LIMS1, LMNA, LONP1, LRPPRC, LTBP2, LUM, MACROD1, MAN1C1, MAOA, MAOB, MAP4, MB, MCCC1, MCCC2, MDH1, MDH2, MECR, MFAP5, MFGE8, MFN2, MGST3, MIF, MLIP, MPC2, MSN, MT-ATP6, MT-CO1, MT-CO2, MT-CO3, MT-CYB, MT-ND1, MT-ND2, MT-ND4, MT-ND5, MTCH2, MTX2, MXRA7, MYBPC3, MYH13, MYH14, MYH3, MYH6, MYH7, MYH9, MYL2, MYL3, MYL4, MYL5, MYL7, MYO1C, MYOM1, MYOM2, MYOM3, MYOZ2, NACA, NAP1L1, NAXE, NCAM1, NDRG2, NDUFA10, NDUFA11, NDUFA12, NDUFA13, NDUFA2, NDUFA6, NDUFA7, NDUFA8, NDUFA9, NDUFAB1, NDUFB10, NDUFB11, NDUFB3, NDUFB4, NDUFB5, NDUFB6, NDUFB7, NDUFB8, NDUFB9, NDUFS1, NDUFS2, NDUFS3, NDUFS4, NDUFS5, NDUFS6, NDUFS7, NDUFS8, NDUFV1, NDUFV2, NDUFV3, NEBL, NES, NFS1, NID1, NID2, NIPSNAP2, NKX1-1, NLRP13, NNT, NOL10, NSFL1C, OBSCN, OCIAD1, OGDH, OGN, OPA1, OR6N2, OR9I1, OXCT1, P4HB, PACSIN3, PAFAH1B2, PAN2, PARK7, PCCA, PCCB, PCMT1, PCOLCE2, PDHA1, PDHB, PDHX, PDIA3, PDIA6, PDK1, PDLIM1, PDLIM3, PDLIM5, PEBP1, PFKM, PFKP, PFN1, PGAM1, PGAM2, PGK1, PGM1, PGM5, PHB1, PHB2, PHPT1, PKM, PKP2, PLEC, PLG, PLN, POLH, POSTN, PPIA, PPIB, PPP1R12B, PPP2R1A, PPP2R2A, PRDX1, PRDX2, PRDX3, PRDX5, PRDX6, PRELP, PRKAR1A, PRKCSH, PRPH, PRXL2A, PSMA1, PSMA2, PSMA5, PSMA6, PSMB5, PSMB6, PSMC6, PSMD6, PSMD9, PTGDS, PTGES2, PYGB, RAB2A, RAB7A, RACK1, RAN, RNH1, RPL12, RPL15, RPL24, RPL27A, RPL28, RPL29, RPL31, RPL35, RPL35A, RPL8, RPLP2, RPS10, RPS13, RPS14, RPS16, RPS19, RPS20, RPS23, RPS25, RPS28, RPS3, RPS4X, RPS8, RPSA, RRAS, RRAS2, RSU1, RTN4, S100A1, S100A13, SDHA, SDHAF2, SDHB, SERBP1, SERPINA1, SERPINA3, SERPINB6, SERPINF1, SFN, SFPQ, SFRP1, SGCB, SGCD, SGCG, SH3BGRL3, SIAE, SIRT5, SLC16A7, SLC25A11, SLC25A12, SLC25A13, SLC25A20, SLC25A3, SLC25A4, SLC25A5, SLC25A6, SLC4A4, SLIRP, SLMAP, SMOC2, SMPX, SMYD1, SNTA1, SNX3, SOD1, SOD2, SORBS1, SORBS2, SPTAN1, SPTB, SPTBN1, SRL, SRPX, SSBP1, STIP1, STOML2, SUCLA2, SUCLG1, SUCLG2, SVIL, SYNM, SYNPO, SYNPO2L, TAGLN, TAGLN2, TAX1BP3, TCAP, TF, TGFBI, TGM2, THBS4, TIMM13, TIMM8A, TINAGL1, TLN1, TMEM65, TMOD1, TMPO, TMSB10, TMSB4X, TNC, TNNC1, TNNI3, TNNT2, TNS1, TPI1, TPM1, TPM2, TPM3, TPM4, TPP1, TRIM28, TTN, TTR, TUBA4A, TUBA8, TUBB, TUFM, TXLNB, TXN, TXNRD2, UBA1, UBN2, UGP2, UNC45B, UQCR10, UQCRB, UQCRC1, UQCRC2, UQCRH, UQCRQ, USP5, VCAN, VCL, VCP, VDAC1, VDAC2, VDAC3, VIM, VIRMA, VTN, VWA1, WDR1, XIRP1, XRCC6, YBX1, YBX3, YWHAB, YWHAE, YWHAG, YWHAQ, YWHAZ, ZC3H6

Column: mmc3.xlsx-ALl1-6-Gene_names
Genes (939): A2M, AARS1, ABCD3, ACAA2, ACADM, ACADS, ACADSB, ACADVL, ACAT1, ACLY, ACO2, ACOT13, ACP1, ACSS1, ACTB, ACTBL2, ACTG1, ACTN1, ACTN4, ACTR2, ACTR3, ADD1, ADD3, ADH1B, ADH1C, ADH4, ADH5, AFG3L2, AGR2, AGR3, AGRN, AHCY, AHNAK, AHSG, AIFM1, AK1, AK3, AK4, AKAP12, AKAP17A, AKR1A1, AKR1D1, AKR7A2, ALAD, ALB, ALDH18A1, ALDH1A1, ALDH2, ALDH4A1, ALDH6A1, ALDH7A1, ALDH9A1, ALDOA, ALDOB, ALDOC, ALG5, AMBP, ANK3, ANXA1, ANXA10, ANXA11, ANXA3, ANXA4, ANXA5, ANXA6, APCS, APEX1, APMAP, APOA1, APOA4, APOC3, APOE, APOO, APRT, AQR, ARCN1, ARF4, ARFIP1, ARHGAP1, ARHGDIA, ARHGDIB, ARHGEF9, ARL6IP5, ARPC1B, ARPC3, ARPC4, ARPC5, ASAH1, ASRGL1, ATG16L2, ATIC, ATL3, ATP1A1, ATP1B1, ATP2A2, ATP5F1A, ATP5F1B, ATP5F1C, ATP5F1D, ATP5ME, ATP5MG, ATP5PB, ATP5PD, ATP5PO, B2M, BANF1, BASP1, BCAS1, BCAT2, BDH2, BGN, BLVRB, BPNT1, C1GALT1, C1QB, C1QBP, C1QC, C3, C4BPA, C4BPB, C6orf58, C9, CA2, CALD1, CALR, CALU, CAND1, CANX, CAP1, CAPG, CAPN1, CAPS, CAPZA1, CAPZA2, CAPZB, CAST, CAT, CAV1, CAVIN1, CBR1, CCDC61, CCDC97, CCT2, CCT3, CCT4, CCT5, CCT6B, CCT7, CCT8, CD44, CD63, CD74, CD9, CDC37, CDH1, CDH17, CFL1, CGREF1, CHCHD3, CHDH, CHGA, CHGB, CHID1, CKAP4, CKB, CKMT1A, CLCA1, CLEC3B, CLIC1, CLIC4, CLINT1, CLPP, CLTA, CLTB, CLTC, CLU, CMA1, CMAS, CMBL, CMPK1, CNDP2, CNN1, CNN3, COL12A1, COL14A1, COL15A1, COL18A1, COL1A1, COL1A2, COL3A1, COL4A2, COL6A1, COL6A2, COL6A3, COMT, COPA, COPB1, COPB2, COPG1, COPZ1, CORO1A, COX4I1, COX5A, COX5B, COX6C, COX7A2, CPA3, CPB2, CPD, CPS1, CPT1A, CRIP2, CRYL1, CRYZ, CS, CSRP1, CSRP2, CTNNA1, CTNNB1, CTNND1, CTSC, CTSD, CTSZ, CTTN, CYB5R1, CYB5R3, CYCS, DAD1, DAG1, DARS1, DBI, DBNL, DBT, DCN, DCTN1, DCXR, DDAH1, DDB1, DDOST, DDRGK1, DDX1, DDX17, DDX5, DECR1, DEK, DES, DGLUCY, DHX15, DIABLO, DLAT, DLD, DLST, DMBT1, DNAJC10, DNAJC3, DNM2, DNPEP, DPT, DPYSL2, DPYSL3, DSP, DSTN, DYNC1H1, DYNC1I2, ECH1, ECHDC1, ECHS1, ECI1, EDF1, EEF1B2, EEF1D, EEF1E1, EEF1G, EEF2, EHD2, EHD4, EIF1, EIF2S1, EIF3B, EIF3E, EIF3G, EIF3I, EIF4A1, EIF4A2, EIF4A3, EIF4B, EIF4G1, EIF4H, ELAVL1, ELN, ELOC, EMC2, EMD, EMILIN1, ENO1, EPB41L1, EPB41L2, EPCAM, EPHX1, EPRS1, EPX, ERAP1, ERGIC1, ERH, ERP29, ERP44, ESD, ETF1, ETFA, ETFB, ETHE1, EZR, F13A1, F9, FABP1, FABP5, FAM114A1, FAM120A, FAM3B, FAM3D, FARP1, FARSB, FAU, FBLN1, FBLN2, FBLN5, FBN1, FBP1, FBP2, FCGBP, FERMT3, FGA, FGB, FGG, FH, FHL1, FIS1, FKBP1A, FLNA, FLNB, FLNC, FLOT1, FN1, FN3KRP, FRY, FTH1, FUBP1, GALE, GALK1, GALNT3, GALNT7, GANAB, GAPDH, GAST, GC, GET3, GFPT1, GFUS, GIP, GLG1, GLO1, GLOD4, GMDS, GMPPA, GMPPB, GNA11, GOLM1, GOLPH3, GOSR1, GOT2, GPA33, GPI, GREM2, GSN, GSR, GSTK1, GSTP1, H1-0, H1-10, H1-2, H1-3, H1-4, H1-5, H3-7, H4C1, HADH, HADHA, HADHB, HBA1, HBB, HBD, HDGF, HDLBP, HEBP1, HIBADH, HK1, HLA-DRA, HLA-G, HM13, HMGA1, HMGB2, HMGCL, HMGN2, HNRNPA2B1, HNRNPA3, HNRNPC, HNRNPDL, HNRNPH3, HNRNPK, HNRNPL, HNRNPM, HNRNPU, HP1BP3, HRNR, HSD17B10, HSDL2, HSP90AA1, HSP90AB1, HSP90B1, HSPA4, HSPA5, HSPA8, HSPA9, HSPB1, HSPD1, HSPE1, HSPG2, HYOU1, IARS2, IDH1, IDH2, IDH3A, IGL, ILF2, ILF3, IMMT, INTS4, IQGAP1, IQGAP2, ITGA6, ITGB1, ITGB4, ITIH1, ITIH2, ITIH4, ITIH5, JCHAIN, JUP, KANK2, KARS1, KHSRP, KPNB1, KRT1, KRT10, KRT16, KRT18, KRT19, KRT2, KRT20, KRT6B, KRT8, KRT9, KTN1, LAD1, LAMA5, LAMB1, LAMB2, LAMC1, LAMP2, LAMTOR1, LAMTOR4, LAP3, LASP1, LCP1, LDHA, LDHB, LGALS1, LGALS3, LGALS4, LIMA1, LIPF, LLGL2, LMAN1, LMAN2, LMNA, LMNB1, LMNB2, LPP, LRBA, LRP1, LRPPRC, LRRFIP1, LSM14A, LTA4H, LUM, LYZ, MACROH2A1, MANF, MAOB, MAP4, MAPRE1, MAPRE2, MARCKS, MAT2A, MATN2, MATR3, MDH1, MDH2, ME2, MECP2, MFAP5, MGP, MGST2, MGST3, MIF, MLEC, MLKL, MLPH, MOGS, MSH5, MSN, MT-ATP6, MT-CO2, MT-CO3, MTHFD1, MTPN, MUC5AC, MUC6, MVP, MYH11, MYH13, MYH14, MYH9, MYL6, MYL9, MYLK, MYO1C, MYO1D, MYO5A, MYO6, MZB1, NACA, NAGK, NANS, NAPA, NARS1, NDRG1, NDRG2, NDUFA12, NDUFB9, NDUFS1, NDUFS2, NDUFS3, NDUFS5, NES, NFX1, NHERF1, NID1, NID2, NIPSNAP3A, NME3, NNT, NONO, NOP56, NOTCH4, NPM1, NQO1, NSFL1C, NUCB1, NUCB2, NUCLEOLIN, NUDT21, NUMA1, NXF3, OGDH, OGN, OTUB1, P4HB, PA2G4, PABPC1, PACSIN2, PAFAH1B1, PAICS, PALLD, PARK7, PARP1, PCBP1, PCBP2, PCCA, PCK2, PDAP1, PDCD6IP, PDHB, PDIA2, PDIA3, PDIA4, PDIA5, PDIA6, PDLIM1, PDLIM5, PDLIM7, PDXDC1, PEBP1, PFKL, PFN1, PGK1, PGM1, PGM5, PGRMC1, PGRMC2, PHB1, PHB2, PHGDH, PIGR, PITPNA, PKM, PKP2, PLEC, PLG, PLIN3, PLP2, PMM2, POF1B, PPA1, PPIA, PPIB, PPP1CB, PPP1CC, PPP1R1B, PPP2R1A, PPP3CA, PPT1, PRDX1, PRDX2, PRDX3, PRDX4, PRDX5, PRDX6, PRG2, PRKCSH, PRKDC, PROS1, PRPF8, PRPH, PSAP, PSMA1, PSMA2, PSMA3, PSMA4, PSMA5, PSMA6, PSMB1, PSMB2, PSMB6, PSMC3, PSMD2, PSMD5, PSMD6, PSMD7, PSME1, PSME2, PSPC1, PTMA, PURA, PYCR1, PYGB, QDPR, QSOX1, RAB1B, RAB27B, RAB2A, RAB3D, RAB5A, RAB5B, RAB7A, RABAC1, RACK1, RALA, RAN, RBM14, RDX, RER1, RNASE3, RNH1, RPL10, RPL10A, RPL11, RPL12, RPL13, RPL15, RPL18, RPL18A, RPL19, RPL22, RPL23, RPL23A, RPL24, RPL26, RPL27, RPL27A, RPL28, RPL29, RPL3, RPL30, RPL31, RPL32, RPL35, RPL36, RPL37A, RPL38, RPL4, RPL5, RPL6, RPL7, RPL7A, RPL8, RPL9, RPLP2, RPN1, RPN2, RPS11, RPS12, RPS13, RPS14, RPS15A, RPS16, RPS17, RPS18, RPS19, RPS2, RPS20, RPS21, RPS23, RPS25, RPS26, RPS28, RPS3, RPS3A, RPS5, RPS7, RPS8, RPS9, RPSA, RRAS, RRBP1, RSU1, RTCB, S100A10, S100A11, S100A6, SAR1A, SAR1B, SARNP, SART3, SCAMP2, SCFD1, SDC1, SDC4, SDHA, SDHB, SEC16A, SEC22B, SEC23A, SEC23B, SEC24A, SEC24C, SEC24D, SEC31A, SEC61B, SEC61G, SELENBP1, SERBP1, SERPINA1, SERPINA3, SERPINB1, SERPINB6, SERPINF1, SERPINH1, SF3A3, SF3B1, SF3B2, SF3B3, SFPQ, SFT2D3, SH3GLB2, SHMT2, SKP1, SLC12A2, SLC12A5, SLC20A2, SLC25A1, SLC25A11, SLC25A24, SLC25A3, SLC25A5, SLC35F6, SLC39A7, SLC44A2, SLC4A4, SND1, SNRNP70, SNTB1, SNU13, SNX2, SOD2, SOD3, SORBS1, SORBS2, SORD, SPCS1, SPCS2, SPCS3, SPON1, SPP2, SPR, SPTAN1, SPTBN1, SQOR, SRI, SRP68, SRP9, SRPX, SRRM2, SRSF1, SRSF3, SSBP1, SSR1, SSR3, SSR4, STARD10, STOM, STOML2, STT3A, STT3B, SUB1, SUCLA2, SUCLG1, SUCLG2, SUN2, SURF4, SYNCRIP, SYNE1, SYNPO2, SYPL1, TAGLN, TAGLN2, TARDBP, TAX1BP3, TBC1D5, TBL2, TCP1, TECR, TFF2, TFG, TGFBI, TGM2, THAP2, THBS1, TJP1, TKT, TLN1, TM9SF2, TM9SF3, TMED10, TMED2, TMED4, TMED7, TMED9, TMEM109, TMEM63A, TMOD3, TMPO, TMSB10, TMSB4X, TMT1A, TMX1, TNC, TNXB, TOMM70, TOR1AIP1, TPD52, TPD52L2, TPI1, TPM2, TPM3, TPM4, TPPP3, TRIM28, TST, TSTD1, TTR, TUBA4A, TUBB, TUBB4A, TUBB4B, TUFM, TXN, TXNDC5, UBA1, UBAP2L, UBE2L3, UBE2V1, UFL1, UGDH, UGP2, UQCRB, UQCRC1, UQCRC2, USO1, USP14, UTS2, VAPA, VARS1, VASP, VAT1, VCL, VCP, VDAC1, VDAC2, VIL1, VIM, VPS13D, VPS26A, VPS29, VPS35, VTN, VWF, WARS1, WDR1, WDR87, XRCC5, XRCC6, YWHAB, YWHAE, YWHAG, YWHAH, YWHAQ, YWHAZ, ZYX

Column: mmc3.xlsx-ALk1-1-Gene_names
Genes (72): ABCA13, AHNAK, ALB, ANKHD1, APCS, APOA1, APOA4, APOE, APRT, CA1, CALML5, CAP1, CAPZA2, CFL1, CLU, COL12A1, COL1A1, COL1A2, COL3A1, COL6A1, COL6A2, COL6A3, CP, CSTA, DNPH1, DOK7, DTHD1, FABP5, FTH1, FTL, G6PD, GSDMA, H1-2, H1-3, H1-5, H4C1, HBA1, HNRNPH1, HSPG2, KRT1, KRT10, KRT2, KRT5, KRT9, MAPK1, MAPRE1, MYL6, NAGK, NCF4, NDRG2, NFIB, PABPN1, PLVAP, PRKG1, RAN, RPL8, S100A6, SACM1L, SBSN, SERPINA1, SLC20A2, SMAD2, SNAPIN, SPATA9, SPCS2, STX7, SUGT1, TF, VIM, VTN, WDR87, YBX3
